Paper: PMC12194948
Gene lists read by software from the paper's tables and supplementary files (Rummagene). Names were converted to human gene symbols, whatever the organism studied; row order is not kept.

Column: metabolites-15-00352.nxml-Table_1-ANGPTL
Genes (8): ANGPTL8, ANGPTL6, ANGPTL3, ANGPTL4, ANGPTL2, ANGPTL5, ANGPTL1, ANGPTL7
